Paper: PMC9387819
Source: Rummagene, which extracts columns of genes from supplementary tables. Genes are given as human symbols even where the study used another organism, and not in the table's order.

Column: pone.0273237.s005.xlsx-Supplementary_Table_4-Supplemenatal_Table_S4_Association_of_all_genetic_variants_in_FGFRL1_and_FGF_family_members_with_height_hypertension_and_osteoporosis
Caption: Furthermore, we supplemented the information of all variants, used in the study, in the **S4 Table**  Association of all genetic variants in FGFRL1 and FGF family members with height, hypertension, and osteoporosis.Age, sex and body mass index (BMI) were included as covariant in all genetic models. SNPs associated with both hypertension and osteoporosis in common and had P < 0.05 are indicated in bold. The p-values which are satisfied the Bonferroni-corrected significance level regarding each gene are indicated in bold and underlined. Abbreviations: SNP, single nucleotide polymorphism; Chr, chromosome; MAF, minor allele frequency; HTN, hypertension; β, regression coefficient; s.e, standard error; OR, odd ratio; CI, confidence interval.(XLSX)  Click here for additional data file
Genes (6): FGF10, FGF18, FGF2, FGF22, FGF4, FGFRL1

Column: pone.0273237.s003.docx-0-Gene
Caption: most common, and no genetic variant of the FGF4 gene was related to hypertension (**S2 Table**)  Genetic variants in FGF family members associated with height, hypertension and osteoporosis.(DOCX)  Click here for additional data file
Genes (5): FGF10, FGF18, FGF2, FGF22, FGF4
